Gene lists read by software from the paper's tables and supplementary files (Rummagene). Names were converted to human gene symbols, whatever the organism studied; row order is not kept.

Genes (114): RBPJ, SLAMF1, RPL3, VPS72, SYNGAP1, STX6, SCARB1, PDLIM4, PLXNB2, UBE2L3, PTTG1, HLA-DQA2, UTP23, TRIOBP, FCER1G, UBE2D1, PSMB9, HLA-DRA, VPS52, KLC3, CUBN, SIDT2, IL2RA, NOL7, WDR46, RIN2, H3C1, TRIM46, RPL13, SULT1A2, TRIM38, TRPC5, PBX2, MACO1, TRAF3IP2, DPM2, VARS1, PRKG1, TES, PLXNA2, POU5F1, OSBPL5, TNF, RAC2, SRPRB, HLA-DQB1, SAE1, RGS14, RANBP9, RELB, OXA1L, HLA-DRB5, SST, HSD3B7, POLR2H, TP53BP1, STAT2, PUSL1, TP53I3, PSMB8, MKLN1, TMEM120B, VAMP5, HLA-DMA, STAT4, ST3GAL5, WHR1, SLC22A1, SLC33A1, TOMM20, ITGAM, LMO1, TUBB, NFASC, RORA, LPL, TGOLN2, TIMP2, TOMM40, PDE2A, TNFRSF10C, ST7, NFS1, MMP9, RANBP2, TRMT6, GSS, VAMP3, MYH7B, SLBP, TRPT1, VASP, TPD52L2, THBS3, RAB3A, RAB11B, DYNC2I2, TAP2, IL6R, YTHDF1, CNOT9, RBM39, SDHC, SGCG, NECTIN2, NUP160, HLA-DOA, PRDX5, SGCD, SPTAN1, PDE9A, PTPRK, TIMM23, UBE2Z
Column: MGG3-8-e1456-s001.xlsx-Table_S4-Unnamed_13
Caption: internal control. The primer sequences used in the qRT‐PCR assay are listed in Table **S17**  Table S1‐S18  Click here for additional data file

Genes (95): POU5F1, VARS1, TES, PLXNA2, HTATSF1, TF, LRP2, SLC1A1, KCNJ12, ZNF281, WDR46, RAB4B, TMUB1, H1-3, PSMB9, TLR2, WHR1, SP110, TAP1, SRM, UBE4A, SPRR2E, NRCAM, H4C1, PDE3A, POLR1H, HLA-DMB, HSD3B7, SAA2, GC, PKLR, S100A7, ZNF101, RPS18, USHBP1, ITGA8, VAV2, TAPBP, RASGRP4, LAT, WNT4, SCARA3, SOCS6, SFMBT1, THADA, RANBP9, HLA-DOB, ZC3H7A, PYCARD, TOMM40, IGSF21, TRIM46, R3HDM2, SCGB1A1, RAPSN, PDZK1, TP53INP2, KNG1, STXBP6, NEGR1, SCN5A, RING1, FCGR3A, TBX3, HLA-DQB1, SSTR5, TACC3, UBE2L3, HLA-DRB1, ZBTB12, HLA-E, STAT4, SUN1, VAMP8, UBE2Z, MSTO1, THBS3, SLC22A2, PRRC2A, SYMPK, RFTN1, RPL3, PSRC1, SURF1, ITGAM, NECTIN2, TFAM, POLR2M, STX4, LAMA5, MAPKAPK2, RGS14, SELP, TTLL12, RELB
Column: MGG3-8-e1456-s001.xlsx-Table_S4-Unnamed_14
Caption: internal control. The primer sequences used in the qRT‐PCR assay are listed in Table **S17**  Table S1‐S18  Click here for additional data file

Genes (76): IDS, HOXC8, SEC16A, POLR1H, HLA-DRA, STAT2, ZGPAT, SCGB1A1, VDAC1, TYK2, NEK4, TXN2, TRPC5, SUSD1, PTGFRN, UBE4A, TAP2, TNPO3, TUBB, TOMM40, NFKBIL1, HLA-DQA1, POLR2H, TNFRSF14, MTX1, NIPSNAP1, SLBP, SDK2, ST3GAL5, USP25, SKIC2, TAPBP, WHR1, TMEM120B, USP39, SURF4, RELB, PRF1, SULT1A1, SCARB1, UBE2C, MYLK, VPS39, SUN1, HLA-DOA, RPS18, LRP2, LEPR, VPS52, STX1A, TMEM216, RBFOX1, ZNF589, KCNJ12, PDE4B, S100A7, HOXC9, FCGR3B, SLC12A4, LIPC, UPP2, H2BC5, PLXNA1, VPS4A, RGS14, ZC3HAV1, RGL2, LARP4B, RARB, SAA2, MACO1, UBE3C, MANBA, SYNGAP1, HLA-DRB5, SALL4
Column: MGG3-8-e1456-s001.xlsx-Table_S4-Unnamed_15
Caption: internal control. The primer sequences used in the qRT‐PCR assay are listed in Table **S17**  Table S1‐S18  Click here for additional data file

Genes (57): TUBB, SELP, PROX1, NOTCH1, HLA-DQA2, SIAE, HLA-DRB1, PRNP, MC4R, TMEM25, VASP, SNCA, ZPBP2, TP53I3, ROMO1, GP1BA, NMD3, USHBP1, XPO7, TTLL12, SELE, SCARB1, VPS52, SEMG1, MCAM, SPCS1, HLA-DPA1, STAT2, MACO1, TAPBP, TMUB1, NFS1, RER1, NTM, UTP23, ATP23, PLXNB2, IL3, TAP1, RHBDD2, RIOK3, UBXN4, MGST3, TNF, TLE4, UBE3C, LIN7C, TCIRG1, H4C2, TFF1, NOS1AP, TRMT112, MEN1, ZDHHC11, NIN, LIPC, SULT1A2
Column: MGG3-8-e1456-s001.xlsx-Table_S4-Unnamed_16
Caption: internal control. The primer sequences used in the qRT‐PCR assay are listed in Table **S17**  Table S1‐S18  Click here for additional data file

Genes (45): ELOB, TNN, SNX17, RIC8A, HLA-DRA, TNFSF11, SALL4, TTLL12, RASGRP2, H4C5, NFASC, USP34, RAB11B, NR1H3, SPG7, PRRC2A, SULT1A1, TFAP2B, UBE4A, TAP2, SLC33A1, NLGN1, HLA-DQB1, IL5, RBM22, PDIA5, MGST3, POLR2M, TOP3B, UBE2C, HLA-DPB1, YPEL5, SARDH, PODXL, THOC5, KMT2A, POLM, ZNF281, TNF, TP53I3, HLA-DRB5, RNF5, SYN2, SELL, NSD1
Column: MGG3-8-e1456-s001.xlsx-Table_S4-Unnamed_17
Caption: internal control. The primer sequences used in the qRT‐PCR assay are listed in Table **S17**  Table S1‐S18  Click here for additional data file

Genes (36): SNTB1, RAI1, TNIP1, SULT1A2, RORA, RPS18, ZNF644, HLA-F, SLBP, RGS14, RNF41, PTGFRN, TAB1, TGOLN2, NAP1L4, TFAM, SCAMP2, PLA2G12A, UBE4A, HLA-DRA, NRCAM, HLA-DMA, TGFBRAP1, HLA-DRB1, KDM2B, PPT2, THADA, SGPL1, POLR1H, TAPBP, SELP, SCARB1, UBE3C, PRRC2A, NRXN2, INS
Column: MGG3-8-e1456-s001.xlsx-Table_S4-Unnamed_18
Caption: internal control. The primer sequences used in the qRT‐PCR assay are listed in Table **S17**  Table S1‐S18  Click here for additional data file

Genes (32): RPS6KA4, TNF, RNF10, SLC22A11, USP34, HLA-DMB, MOG, THBS3, SH3GL3, SACS, TPPP, RBM7, RING1, SOX8, USHBP1, HLA-DRB5, SYN2, NUCLEOLIN, ITIH2, MACO1, SIAE, SELL, SAA2, HLA-DRB1, RFXANK, PLXNA1, SIGLEC1, ZBTB12, PLA2G2E, THUMPD1, THOC5, STAT4
Column: MGG3-8-e1456-s001.xlsx-Table_S4-Unnamed_19
Caption: internal control. The primer sequences used in the qRT‐PCR assay are listed in Table **S17**  Table S1‐S18  Click here for additional data file

Genes (25): STAT4, SFPQ, HLA-DRB5, USHBP1, SCGB1A1, WHR1, VPS11, RRP1B, SLC1A1, NFS1, SLC22A12, LIN7B, NME7, THADA, HLA-DOA, SELE, TACC3, VPS33B, SPG7, KNG1, UNC93B1, SMPD2, TNFAIP3, PLA2G5, STARD13
Column: MGG3-8-e1456-s001.xlsx-Table_S4-Unnamed_20
Caption: internal control. The primer sequences used in the qRT‐PCR assay are listed in Table **S17**  Table S1‐S18  Click here for additional data file

Genes (21): SNCA, TNR, NECTIN2, SARDH, VPS39, SLC22A4, TTC28, TOX, PDZK1, SUSD1, YIPF3, SLC38A10, HLA-DQA1, NOC3L, UBE4A, VCAN, WDR6, SELL, USHBP1, STAT6, HSD17B6
Column: MGG3-8-e1456-s001.xlsx-Table_S4-Unnamed_21
Caption: internal control. The primer sequences used in the qRT‐PCR assay are listed in Table **S17**  Table S1‐S18  Click here for additional data file

Genes (18): PLXNA1, YPEL5, TOMM40, NR1I2, IFT27, VPS37C, SELP, VPS41, UBXN4, WWOX, USP49, ZNF281, SCARB1, SLC22A5, VCAN, SULT1A1, HLA-DQA2, SNTB1
Column: MGG3-8-e1456-s001.xlsx-Table_S4-Unnamed_22
Caption: internal control. The primer sequences used in the qRT‐PCR assay are listed in Table **S17**  Table S1‐S18  Click here for additional data file

Genes (13): SCN5A, POLR1H, IGSF3, VPS37D, HLA-DQB1, TRIM46, PRNP, SIGLEC1, TMCO4, SURF2, PNPT1, ZNF384, SULT1A2
Column: MGG3-8-e1456-s001.xlsx-Table_S4-Unnamed_23
Caption: internal control. The primer sequences used in the qRT‐PCR assay are listed in Table **S17**  Table S1‐S18  Click here for additional data file

Genes (10): SLC17A1, IQSEC1, YPEL5, TMEM25, POLA2, TRPC4AP, HLA-DRA, RAB3GAP1, SYN2, STARD13
Column: MGG3-8-e1456-s001.xlsx-Table_S4-Unnamed_24
Caption: internal control. The primer sequences used in the qRT‐PCR assay are listed in Table **S17**  Table S1‐S18  Click here for additional data file

Genes (9): TNR, NAALADL2, UBE2Z, SH3BGR, VCAN, SLC9A3, RBM22, THADA, HLA-DRB1
Column: MGG3-8-e1456-s001.xlsx-Table_S4-Unnamed_25
Caption: internal control. The primer sequences used in the qRT‐PCR assay are listed in Table **S17**  Table S1‐S18  Click here for additional data file

Genes (7): POLR1H, HLA-DRB5, NDFIP1, VCAN, USHBP1, SLCO1A2, RXRB
Column: MGG3-8-e1456-s001.xlsx-Table_S4-Unnamed_26
Caption: internal control. The primer sequences used in the qRT‐PCR assay are listed in Table **S17**  Table S1‐S18  Click here for additional data file

Genes (866): TH, PDHA2, RDH11, MMP3, PON1, CASR, AKR1D1, RPTOR, KCNC1, IL1A, CUBN, F12, CNTF, TOMM40, CA10, CXCR4, ISG15, GNG2, TNFRSF11A, CYP3A5, ADM, MSLN, HSPG2, PPP3CB, ASRGL1, IL2RB, TGFBR1, PHYH, GYPA, JAK2, COQ2, ORAI1, GRM5, TNFSF11, KAT5, CASP1, DCK, ITGAL, CACNA1C, CHRNB1, GUCY1B1, ADA, CD28, NR1H3, PCCB, P2RX4, UPP2, B4GALT3, PARP3, NPPB, CREB1, SLC16A1, ATR, PLA2G3, GLIPR2, CRP, ALK, ACVR2A, ALB, DLL4, COL18A1, ASPA, MET, HSPB1, DCP1B, CTPS1, KEAP1, H6PD, SLC7A11, PDE4A, DGKA, CCR4, KCNJ11, PAM, SHMT1, SMO, HNMT, SLC7A8, CHRNA4, ITPR2, HIF1AN, TGFB2, ETS2, ALDH5A1, ARG1, IL1R1, MIF, IKBKG, FGFR3, TGFBR2, PSMC3IP, KLC1, KCNJ10, GRIN1, TUBB4B, SPTA1, P4HB, F9, SERPING1, ABCC1, TLE3, ITPR3, RRM1, FTH1, COQ8B, SLC6A3, PRKAR1A, PTGER4, GJD2, TRPM4, CACNG2, NAT2, DDIT3, ME3, TGFBR3, TNFRSF10A, NRG3, CA12, MPL, PLAU, HCN2, HTR7, HSD17B2, CDC7, CACNA2D1, PPM1A, PDE1C, SERPINB6, NRP2, GFRA1, CD70, ADH1A, NCAN, CTSK, ALAS2, TMEM43, TRPM2, FCGR2A, ITPA, SULT1A1, NFE2L2, TOP2A, GCH1, DBH, PTH1R, CCR9, EPHX2, MAPT, HTR1A, SCN5A, MAEA, AGXT2, SULT2B1, DDRGK1, ACE, HLA-B, CS, TPO, COX4I1, ITGB2, EBP, FGF1, ST3GAL5, GCDH, HAPLN1, PDK1, HDAC9, KCNA4, ABL1, PTPN22, EZH2, HPGDS, FGF2, SLC22A3, ROS1, RYR1, KCNMA1, CDKN1B, AASS, ANGPT2, NDUFB8, TYMP, AMD1, NPY1R, SERPINA6, SLC6A9, PYGB, TNNC1, IL2RA, PRKAA1, MGST1, PIK3CB, BGLAP, ACP2, NOS2, TRPC7, RARB, CCR2, F5, GPHN, JAK3, GUCY2C, COXFA4, CASP3, BRAF, ATP5F1B, PPP1R1B, GRM2, NID1, SCNN1G, CALM3, KCNA5, GRIN2B, HK2, VAMP1, AARS2, MMP1, IL1R2, CTSS, GGCX, AZIN2, MAP2K5, DPP4, TMCO6, PDCD1, EPAS1, TNFRSF10B, ENG, MSTN, P2RY12, LIPT1, RAF1, CYP17A1, AVPR2, ADRA1D, NPPA, CXCL2, SLC3A1, CLU, KCNE1, TTR, F2R, OPRM1, MST1R, ABCA4, SCN1A, CHRNA2, CELF4, CDK10, ICAM1, CXCR2, UGT1A8, PTGFR, HLA-DRB1, HDAC10, SLC2A2, TNNC2, GRM3, TNFRSF4, SSTR2, EPHA2, FGF4, ADRA2A, C3, GRIN2A, TP53, IL10, CYP51A1, GAA, IL18, PIK3R1, IFNA1, DTNBP1, RAD51, PPP3CA, PDE4C, MC1R, SLC12A7, SLC2A4, KLK3, PTPN4, METAP2, TLR9, HPD, GABRA4, FN1, CPS1, DALRD3, APOE, SMPD1, OAZ3, GRIA1, PDHA1, NTRK1, NT5C2, HNF4A, SCYL1, PI4KB, KLKB1, LIG3, STK17B, TSHR, PDE3B, RRM2B, IL16, ITGA5, RFC1, KLK2, ALDH7A1, PROCR, ERCC2, PKLR, IL4, SAA1, IL7R, AMT, CALCR, PDF, PDE2A, HDAC11, CENPE, IGF1, TRPM3, HLA-DQA1, EEF2, CYTH2, PLA2G2E, GCLC, GJA3, AXL, BIRC5, CD19, NR1I3, CNTFR, CD3E, IFNG, CRYM, SETD4, SPHK2, MAP3K1, RBMS3, PSAT1, RYR3, CD80, BRCA2, F10, KRAS, MAP3K2, PDE8A, CACNA2D3, KCNJ5, IL1RN, PYGM, PRKDC, C5, G6PD, CTSD, ITGB6, KLC3, ANPEP, MMP13, SMPD3, SCN4A, MMP8, RAC2, PPARG, TUBA8, KNG1, NDUFS3, GUCY1A2, SEC14L4, KYNU, SAG, MYB, ELN, IL6R, BBOX1, ZAP70, FKBP5, KCNB1, COL3A1, NFKBIA, CBS, EPOR, GRIK2, CCN2, SERPINE1, B4GALT4, ERBB3, RPS6KA3, ABCC6, TOP2B, NPEPPS, KCNJ6, CSAD, MTNR1B, OPRD1, FCGR2B, CSF3R, FGA, CHRNA1, CCR3, LCMT2, CYP2B6, MMP7, CA4, CXCR1, NTF3, PSEN1, HPN, NR0B1, SCNN1A, EGF, NPR2, CACNA1S, LPL, NAGA, MGST3, ALAD, PRKCD, PIK3CA, CCR5, MME, MUC2, ABCA1, VKORC1, POLE, VWF, KCNJ3, NAMPT, IGFBP3, RUSC1, HSD3B1, SRD5A1, LDHA, BIRC3, CYP11A1, ITGB3, ACTA1, PDGFRA, SLAMF7, CD36, CD55, KCNQ3, FTCD, PDGFRB, ACADSB, LTB4R, STX4, ITK, COMP, VIPR1, NPR1, VEGFA, MADD, MAP4, GLRA2, FCER1A, BCAT2, PLG, NPR3, TACR2, FGFR1, STAT4, GSR, LTC4S, CACNA1D, CXCL8, DNMT1, CEL, STAT5B, ALDH9A1, IGFBP7, SLC12A2, AKR1C3, EDN1, HDAC6, SELL, CA14, IL3, FURIN, IL6, GSS, MAP2K1, ASS1, CAST, AADAT, FDPS, PDE5A, NQO1, ACVRL1, PRDX5, CACNA1A, PDE10A, SLC23A2, CTLA4, ORM1, BRCA1, MTR, ATF5, CD44, IPO13, CETP, MAP2, TUBB3, EGFL7, SLC12A5, AHR, TGFB1, SLC30A8, PTEN, ITGB7, CD2, PLAT, OPRL1, AKR1C2, SSTR5, PKD2L1, ESRRA, CTSA, KCNH2, IPO8, FOS, SLC6A8, ABCC8, DGAT1, COL1A1, CACNA1H, IGF2R, KCNB2, CHD1, CDK4, BAD, MMP15, CD33, PRKCE, B2M, APP, CASP9, EGLN2, KCNQ4, PKN2, PYCR1, PRLHR, TRDMT1, CD3D, C1S, ADH1B, THBD, KIT, HBA1, PSMD5, KIF6, GC, C1QA, IMPDH1, F11, CRYZ, ATM, GRIN2D, IL2, COX8A, IL25, TYR, MMP9, PHGDH, CCR1, NR3C2, TNFRSF9, CD86, TSPO, EGFR, SLC18A1, CD74, HTR4, PDK3, SLC22A11, BCR, APOA1, GAMT, DLD, CD47, ANGPT1, MGMT, ADAM10, GNB3, NOS1, C1R, ALDH2, DHODH, NAT1, LTF, SELP, COX5A, NAGPA, NOS3, APOA4, HSD11B1, NOTCH3, CARS1, SLC2A3, ALDH1A3, ADRA1A, PRG2, NFS1, KRT7, CYP1A1, HSD17B1, VEGFB, PPP1R13L, PTPRC, FNTB, GCSH, FDFT1, CA3, PISD, IDH3B, PF4, RARG, CYP2C9, GABBR2, GJA1, CD9, HTRA1, CD22, KCNJ8, GSTT1, PTK2, PTPN1, C5AR1, LCT, PCSK9, NGF, PIK3R2, CLCA1, KARS1, MAPKAPK2, FECH, VCAN, NOTCH2, ACHE, P3H2, CDK2, ACSL3, PTGER2, HABP2, PLCD3, CALR, TYK2, RPSA, LDLR, COXFA4L2, ALKBH3, PTCH1, DPYD, TLR3, RPL37, PTGER3, SDHD, NEU1, IKBKB, GPT2, IL23A, TMLHE, CXCL12, PSMC3, CPT1B, SBF2, PROC, RHO, SPG7, NOS1AP, STAB2, NTRK3, KCNQ1, CSF1R, ABAT, GPX1, MMUT, NISCH, DHFR, SST, IFNAR1, TYMS, GGH, CYP2A6, SI, CA9, SIK1, TDP1, GPT, ANXA11, ADRB2, DLG4, CCND1, PDE4D, TAT, GLA, SIRT3, ATF4, CHRNB3, ABCG2, BLMH, POMC, ACACB, RARA, PSMB10, PTDSS1, IL13, BDNF, SLCO1A2, BTRC, FGFR4, F8, GP1BA, CA8, GPR18, ARID5B, PAH, HSD17B10, GLDC, ITGA1, ITGB4, COLEC10, GHR, PDGFB, CDH5, COMT, EPHX1, SLC22A1, TNFSF14, PRNP, GALNT14, HMGCR, RYR2, HCN3, APOC1, ALAS1, CHEK2, LCK, CYP1A2, MAT1A, CRBN, APOB, HTR5A, MECP2, IL12A, GBA1, NQO2, CRHR2, SLC5A1, SSTR3, SCTR, P3H1, SIRT1, SRR, AGT, HARS1, CD40, GDNF, CHRNA3, CYP2C19, EP300, CATSPER4, IL12B, GHRHR, RB1, BIRC6, DGKD, MTHFR, CALCRL, NAGLU, MCL1, PSMA4, TUBD1, DRD2, DGKG, PTGES3, NDUFV3, LRP1, CELA1, TPK1, ENPP1, LIMK1, TIMP3, CRHR1, PLD2, PDZRN3, AKR1C1, PLOD1, TARS2, CFTR, ITPR1, FADS1, MYC, CDKN2A, WWOX, GATM, ADAMTS5, UGT1A9, SIRT2, LPAR6, SERPINA1, MS4A2, FGFR2, RET, SLC22A12, IPO7, S100B, KCNN3, PRKACA, DDR2, AOX1, HLA-DQB1, NDUFA13, SPECC1L, XIAP, CYBB, TXNRD1, PNLIP, FCGR3A, ESRRG, BTK, COL2A1, GRM4, CYP1B1, UGT1A1, THRA, NDUFV2, CPT2, CEACAM5, IL4R, ERCC1, SCARB1, GLS, LPA, PIK3C2B, SCNN1B, SH2B3, CTH, SNRPA, AARS1, NOTCH1, SPARC, RORB, LEPR, ULK3, BLK, QPRT, ASNS, IL2RG, POLA2, LSM6, SERPINA5, CCND2, HRAS, EPB41, LIPF, PSMB1, KCNJ4, ERO1B, PCSK2, MARK3, MC4R, PIK3CD, GHSR
Column: MGG3-8-e1456-s001.xlsx-Table_S7-Unnamed_2
Caption: internal control. The primer sequences used in the qRT‐PCR assay are listed in Table **S17**  Table S1‐S18  Click here for additional data file

Genes (254): TCF4, TFCP2, SPI1, LMX1B, HOXA5, PPARGC1A, AHR, CEBPZ, RARB, TCF3, HDAC9, MYBL1, NR3C1, ASCL1, CUX1, TFEB, FOXO3, ZNF202, RARA, APC, XBP1, SRF, NFE2, JUN, MBD2, IFI16, ESRRA, MYB, SHOX, CDX2, SMAD7, BRCA1, E2F3, ZNF263, NR4A2, ATF1, YBX1, HIPK2, HMGA1, PAX3, ZBTB16, JUNB, GATA3, SMAD3, FOXL2, SP1, SF1, CREBBP, FOSL2, E2F1, CREB1, ERF, BDP1, CEBPD, HOXA1, RUNX1, NFYA, AR, NFKB1, STAT5A, ATM, PAX5, HDAC3, MYOD1, NFYB, NKX2-1, BACH1, HOXA10, ERG, FOXA1, NR0B1, HLTF, NFATC1, PAX6, RELB, TBX21, AATF, CIITA, SMARCA4, EWSR1, ZFP36, E2F4, ARNT, IRF8, NF1, TFDP1, NR5A2, ZNF148, ILF3, GATA2, NR5A1, KLF2, RARG, PGR, IRF1, PAX8, ATF3, SIRT1, STAT6, ELF3, RUNX2, DDIT3, NR2F1, USF2, GLI2, FOXP1, NFKB2, HSF1, ATF2, WT1, TRERF1, PPARD, NRF1, FOXM1, NR1I3, HIF1A, MYBL2, FUS, NFIC, CRX, MSX1, HLF, HNF4A, ZNF24, TWIST2, KAT2B, HDAC1, HOXD3, POU1F1, REL, STAT5B, LEF1, ETS1, NFE2L2, SOX2, MYCN, POU3F2, SOX10, CLOCK, CEBPA, NR1I2, EP300, HNF1A, TAL1, FOXO1, TWIST1, FLI1, RBL2, ELF1, VDR, MSC, PPARG, POU5F1, POU2F1, MYC, TEF, SREBF2, STAT2, MEF2C, GLI1, PARP1, TBP, TFAP2A, PITX1, USF1, GATA4, HDAC4, MAZ, TP53, IGF1R, NR4A1, NFYC, CREM, IRF2, KLF3, SREBF1, MITF, SOX9, REST, STAT4, KLF6, NRL, SP2, RUNX3, RELA, ZHX2, SMAD2, ETV4, PRDM14, BCL6, GTF3A, NKX2-5, CEBPB, MEF2A, GATA6, ELK1, JUND, ZNF382, KLF5, NR1H4, NFAM1, UHRF1, PAX2, SP4, CTBP1, CTCF, PML, HDAC2, ETS2, HIVEP2, CBFB, KLF4, STAT1, YY1, NCOA3, TRIM28, GATA1, EZH2, SP3, FOXP3, RXRA, ESR1, DNMT1, HDGF, CTNNB1, ATF4, IRF7, EPAS1, SMAD1, TCF7L2, MEN1, SATB1, STAT3, ESR2, NFKBIA, RFX5, ZEB1, SNIP1, NFIA, BMAL1, TEAD1, FOXQ1, ING4, RFXANK, FOXA2, EGR1, MTA1, PPARA, RFXAP, POU2F2, TF, RB1, KLF10, FOS
Column: MGG3-8-e1456-s001.xlsx-Table_S10-Table_S10_TF-disease_associations_and_TF-regulated_disease_genes_involved_in_HotNet2-calculated_networks_GWAS_data-based
Caption: internal control. The primer sequences used in the qRT‐PCR assay are listed in Table **S17**  Table S1‐S18  Click here for additional data file

Genes (134): HDAC4, MYOD1, E2F1, BRCA1, SIRT1, PML, NFKB2, TCF3, HDAC2, JUND, FOXO3, CTNNB1, ETS2, MEN1, NFE2L2, RELA, RARG, SP3, CTCF, NR3C1, NFIC, REL, EWSR1, GATA3, STAT6, HIF1A, HDAC1, POU3F2, NR1I2, RARB, NFYB, NR5A1, CTBP1, GATA4, ESR1, STAT2, PPARG, KAT2B, NFKBIA, CEBPB, CEBPZ, BCL6, EGR1, CREM, IRF2, USF1, ATM, KLF10, AR, RB1, BMAL1, ATF1, MTA1, NCOA3, SOX10, ATF4, CRX, ETS1, MSX1, RUNX1, RFX5, PARP1, RARA, HMGA1, NFE2, MITF, NFYA, ESR2, TAL1, IRF1, SMAD3, KLF4, ING4, RUNX2, MYC, ASCL1, SMAD7, AHR, TBP, EP300, EZH2, STAT1, SMAD1, FUS, ATF2, TWIST1, NR0B1, STAT5A, CBFB, PPARD, POU2F1, LEF1, FOS, ERG, STAT3, JUNB, PAX6, FOXP3, PGR, HNF4A, SREBF1, SREBF2, PAX2, IFI16, FOSL2, ELF1, FOXM1, HNF1A, GATA1, FLI1, IRF8, SP1, CDX2, NFKB1, GATA2, PAX3, CREB1, RFXANK, ELF3, CEBPA, GLI1, CREBBP, CEBPD, ARNT, E2F4, PPARA, CIITA, DDIT3, DNMT1, E2F3, TP53, RXRA, MYB, JUN
Column: MGG3-8-e1456-s001.xlsx-Table_S11-Unnamed_1
Caption: internal control. The primer sequences used in the qRT‐PCR assay are listed in Table **S17**  Table S1‐S18  Click here for additional data file

Genes (143): JUNB, SP2, MYOD1, HMGA1, TCF4, HNF4A, RELA, SREBF1, MYBL2, USF2, TRIM28, POU3F2, ETS2, ZNF148, E2F4, TBX21, GLI1, FOSL2, BRCA1, NR3C1, SP3, PGR, NFE2L2, AR, TFEB, NFYA, LEF1, TBP, ZBTB16, CTNNB1, ESR1, RXRA, KLF4, MITF, MTA1, SMAD3, PARP1, E2F1, SRF, RBL2, EP300, FOXM1, SIRT1, HDAC2, PPARA, SNIP1, STAT6, RUNX2, MYB, ATF2, PPARG, HDAC1, STAT4, SATB1, NR5A1, STAT5A, SOX9, ETS1, YY1, NR0B1, RB1, STAT5B, POU2F1, SOX2, HIF1A, NFIA, IRF2, NFKB2, CLOCK, MYC, PAX5, USF1, WT1, NFATC1, EGR1, GATA3, POU5F1, NFIC, KAT2B, RELB, STAT3, YBX1, MBD2, NR1I3, IFI16, XBP1, JUN, GATA2, PPARD, PAX6, HOXA10, SMAD7, DNMT1, SP1, NFKB1, CREB1, NKX2-1, NFKBIA, SMAD2, HNF1A, FLI1, TAL1, FOXO3, PML, NCOA3, JUND, IRF1, POU2F2, ESR2, PAX8, CREBBP, RUNX1, RFXANK, REST, CREM, SPI1, TWIST2, HLF, TWIST1, TRERF1, NRL, NFYC, IGF1R, RFXAP, MEN1, VDR, CTBP1, POU1F1, SF1, EZH2, REL, STAT1, HDAC4, TP53, RARA, SOX10, GATA1, FOS, SREBF2, ETV4, STAT2, PAX3, RUNX3
Column: MGG3-8-e1456-s001.xlsx-Table_S11-Unnamed_2
Caption: internal control. The primer sequences used in the qRT‐PCR assay are listed in Table **S17**  Table S1‐S18  Click here for additional data file

Genes (26): SP1, FOS, CEBPB, SREBF1, STAT3, TF, RUNX1, CTCF, ETS1, TP53, EGR1, SREBF2, STAT5A, HNF4A, FOXA1, SP3, EP300, RUNX3, ESR1, PAX5, SMAD3, STAT1, NFKB1, JUN, MYC, RXRA
Column: MGG3-8-e1456-s001.xlsx-Table_S12-Table_S12_Basic_information_for_TF-SNP-gene_trios
Caption: internal control. The primer sequences used in the qRT‐PCR assay are listed in Table **S17**  Table S1‐S18  Click here for additional data file

Genes (64): BCL6, VEGFA, CXCL8, IL12A, LDLR, CD28, OSBPL9, RUNX1, SRSF1, IL12B, APOA2, ERAP2, CCR1, MIP, SLC3A2, NOD2, CD151, SPAG7, SMAD7, PRDM16, EPO, KCNH4, TNFRSF4, RAD51B, APOA1, GFAP, PMAIP1, PROC, FGF2, SPRR3, MMP1, DDX20, EPOR, ESRRA, P2RX4, SOCS1, IL1R1, PEDS1, ADM, F7, BGLAP, LDHC, TWIST1, IL1RN, IVL, CROCC, IL2RA, ITGAM, IL10, CD44, HNF1A, REV3L, ACE, ETS2, SHMT1, DNMT3A, CD33, BRD7, TNC, CDH1, IL6, CYP11A1, TNFRSF10A, ATG16L1
Column: MGG3-8-e1456-s001.xlsx-Table_S12-Unnamed_2
Caption: internal control. The primer sequences used in the qRT‐PCR assay are listed in Table **S17**  Table S1‐S18  Click here for additional data file

Genes (27): FGB, TCAP, IL23A, ITLN1, DCLRE1B, TOR1AIP1, SLC1A5, SIRT3, RAPH1, L3MBTL2, DYNC2H1, HGFAC, IFNGR2, CPS1, GP1BA, GATM, ERAP1, MYNN, SEC14L4, DMGDH, NAPRT, ITPA, IFIH1, USB1, PEX14, TNFSF13, CRP
Column: MGG3-8-e1456-s001.xlsx-Table_S14-Unnamed_1
Caption: internal control. The primer sequences used in the qRT‐PCR assay are listed in Table **S17**  Table S1‐S18  Click here for additional data file

Genes (57): CALR, VASP, TNFRSF13B, GLS, FGA, TYMS, DYNC2LI1, GLS2, RPS6KA3, ME3, PCGF6, SARDH, LHX4, PSMG4, CNP, KLKB1, SERPINB8, IL23R, NRBP1, TXNRD1, IL12B, SERPINB6, SNX27, SHMT1, AGXT2, LTF, PHF10, PPM1A, ADPGK, CWF19L2, SERPINB5, MAP3K1, ERCC3, HSPD1, FLNA, ERAP2, ITLN2, IFNGR1, INCA1, FCGR2B, POLR3G, FCGR2A, DDX41, CMYA5, ARMC6, ESS2, PEX13, DDX47, BHMT, SNTB1, FGG, ARG1, IRF8, HSPB3, PAX7, PKLR, KNSTRN
Column: MGG3-8-e1456-s001.xlsx-Table_S14-Unnamed_4
Caption: internal control. The primer sequences used in the qRT‐PCR assay are listed in Table **S17**  Table S1‐S18  Click here for additional data file

Genes (7): CYP2B6, NAT2, ABCC8, APOE, CHRNA5, FGA, PTPN22
Column: MGG3-8-e1456-s001.xlsx-Table_S15-Unnamed_1
Caption: internal control. The primer sequences used in the qRT‐PCR assay are listed in Table **S17**  Table S1‐S18  Click here for additional data file

Paper: PMC7549611 (part 7 of 7)
